Gene lists read by software from the paper's tables and supplementary files (Rummagene). Names were converted to human gene symbols, whatever the organism studied; row order is not kept.

Genes (14): EIF2AK2 IFIH1 IRF1 IRF2 IRF7 IRF8 KLF4 LCP2 MX1 PML PVR RIGI TAB2 ZBTB16
Column: fcell-09-681057.nxml--Immune_Cell_Target
Caption: SUMOylated to orchestrate the efficient host immune responses during host–pathogen interaction (Figure 3 and **Table 3**)  Immune cell target proteins, SUMOylation, and functional significanceBlimp-1E4bp4IRF-1IRF-2IRF-3IRF-4IRF-7IRF-8Jun BKLF4MDA-5MxAMycNFATPKCθPKRPLC-γ1PLZFPVRRIG-ISLP76STAT-1STAT-3STAT-5TAB2TRIM5αTRIM19

Paper: PMC8316833
